Paper: PMC8265310
Gene lists read by software from the paper's tables and supplementary files (Rummagene). Names were converted to human gene symbols, whatever the organism studied; row order is not kept.

Column: Table_1.docx-0-Marker
Caption: PE, anti-CD163 PE-CF594, anti-CD206 PE-Cy5, anti-CD123 PE-Cy7, anti-CD204 APC, anti-CD16 AF700, anti-CD1c APC-Cy7 ( **Supplementary Table 1**)  Click here for additional data file
Genes (12): PTPRC, IL3RA, CD274, CD80, CD14, CD19, MRC1, CD163, CD86, MSR1, CEACAM8, THBD
